Paper: PMC13784530
Gene lists read by software from the paper's tables and supplementary files (Rummagene). Names were converted to human gene symbols, whatever the organism studied; row order is not kept.

Column: v1.xml-Table_1-Gene
Genes (9): AKT1 BIRC5 CASP2 CASP9 CCND1 CDKN1A MAPK1 MGMT PTEN

Column: v1.xml-Table_2-Gene
Genes (13): AKT1 APAF1 APC BAD BAX BIRC5 BRCA1 CTNNB1 EGFR MGMT PTEN SFN TP53

Column: v1.xml-Table_3-Gene
Genes (12): AKT1 APAF1 BAD BAX BIRC5 BRCA1 CASP9 CDKN1A MGMT PTEN SFN TP53

Column: Supplementary_Tables_S1_r.xlsx-Table_S1_-_Panel_Composition-Table_S1_Composition_of_the_custom_RT²-Profiler_PCR_Array_panel_43_target_genes_5_total_housekeeping_control_assays_not_shown; Supplementary_Tables_S1_r.xlsx-Table_S1_-_Panel_Composition-Unnamed_3
Genes (43): AKT1 APAF1 APC ATM BAD BAX BCL2 BIRC5 BRCA1 BRCA2 CASP2 CASP3 CASP8 CASP9 CCND1 CD27 CDH1 CDKN1A CDKN1C CDKN2A CTNNB1 EGFR ERBB2 ESR1 ESR2 GSTP1 IGF1 IL6 JUN MAPK1 MAPK8 MGMT MMP2 MYC NOTCH1 PTEN PTGS2 RARB RB1 SFN TGFB1 TP53 TP73
